Paper: PMC13734026
Gene lists read by software from the paper's tables and supplementary files (Rummagene). Names were converted to human gene symbols, whatever the organism studied; row order is not kept.

Column: v1.xml-Table_1-Target_gene
Genes (9): SCN5A, NPPB, KCNH2, COL1A1, CACNA1C, RPLP0, CACNA1D, ACTA1, NPPA
